Paper: PMC8325267
Gene lists read by software from the paper's tables and supplementary files (Rummagene). Names were converted to human gene symbols, whatever the organism studied; row order is not kept.

Column: pnas.2104758118.sd02.xlsx-TG_CD19-Symbol
Genes (1222): ABCA7, ABCC2, ABCD2, ABCG1, ABHD13, ABHD15, ABHD17A, ABLIM1, ABR, ACAD10, ACAD8, ACAP1, ACAP3, ACBD4, ACCS, ACKR3, ACSS1, ACTL10, ACTN4, ACYP2, ADA, ADAM10, ADAM17, ADAMTS1, ADAT3, ADCK1, ADCY4, ADCY7, ADD3, ADPRM, AGAP2, AGO4, AGRP, AGTRAP, AKAP13, AKR1C3, AKTIP, ALDH16A1, ALKBH7, ALMS1, AMDHD2, AMPD3, AMY2B, ANGEL2, ANKEF1, ANKFY1, ANKMY1, ANKRD13A, ANKRD44, ANO8, ANO9, ANPEP, ANXA11, AP1G2, AP1M1, AP3B2, AP3S2, AP5M1, AP5S1, APBA2, APBB1IP, APC2, APH1A, APOBR, APOL2, APOL3, APOL6, APPL2, ARFGAP2, ARHGAP1, ARHGAP12, ARHGAP15, ARHGAP25, ARHGAP27, ARHGAP30, ARHGAP33, ARHGAP9, ARHGEF1, ARHGEF11, ARHGEF18, ARHGEF4, ARID1A, ARID2, ARK2N, ARL17A, ARL2BP, ARL4C, ARMC7, ARRDC5, ASB8, ASCC2, ASH1L, ATF6B, ATF7, ATG16L2, ATM, ATOSA, ATP10A, ATP13A1, ATP2A3, ATP5F1E, ATP5PD, ATP6V0D1, ATP6V1D, ATP7B, ATP8B2, ATP9B, ATRN, ATXN1L, AXIN1, B2M, B3GALT2, BAHD1, BAX, BCDIN3D, BCL11B, BCL2, BCL7A, BCL9L, BID, BIN1, BIN2, BIRC6, BLOC1S1, BLOC1S3, BPTF, BROX, BTBD7, BTG1, C11orf21, C11orf68, C11orf71, C12orf76, C15orf62, C16orf54, C17orf100, C19orf12, C1RL, C1orf162, C1orf21, C1orf54, C21orf58, CA6, CACNA1H, CALCOCO1, CALCOCO2, CALHM2, CAMK2G, CAPG, CAPN1, CAPN12, CAPN2, CAPN5, CAPS, CAPZB, CARD16, CARF, CARNS1, CASP1, CASP10, CASP4, CASP7, CASS4, CAT, CBFA2T2, CBX4, CCDC144A, CCDC159, CCDC7, CCDC85C, CCDC88C, CCDC92, CCDC97, CCNL2, CCS, CD247, CD248, CD27, CD33, CD37, CD3E, CD3G, CD44, CD48, CD5, CD52, CD53, CD6, CD84, CD8B, CDC14A, CDC25B, CDC42SE1, CDKN1B, CDKN2C, CEACAM21, CELF5, CELSR2, CENATAC, CEP104, CEP68, CERKL, CETP, CFD, CHD2, CHD3, CHFR, CHI3L2, CHMP3, CHP1, CHRNB1, CIMAP3, CLCN7, CLEC2B, CLEC4A, CLN3, CLSTN1, CLSTN3, CMIP, CMPK2, CNKSR1, CNN2, CNNM2, CNPPD1, CNR2, COA5, COG4, COMMD7, COMTD1, COQ10A, CORO7, CPT1A, CREBBP, CRLF3, CRTC3, CRY2, CRYL1, CSNK1G2, CTC1, CTCFL, CTDSP1, CTDSP2, CTSA, CTSD, CTSS, CUX1, CXCR1, CYB561A3, CYB561D1, CYB5R1, CYTH1, DAZAP2, DBP, DCAF11, DCAF5, DCLRE1C, DCTN1, DCUN1D2, DDB2, DDX17, DEDD2, DENND1C, DGCR2, DGCR6L, DGKA, DGKZ, DGLUCY, DHRS12, DHX58, DIDO1, DIP2A, DISC1, DMAC2L, DMAP1, DNAAF9, DNAI2, DNAJC16, DNAJC27, DNAJC4, DNASE1, DNMBP, DOCK10, DOCK9, DPEP2, DPP4, DPYD, DRAP1, DRC2, DTNB, DUSP18, DYNC1LI2, DYNLT4, DYRK1B, DYRK2, E2F3, EDEM2, EDEM3, EEIG2, EFCAB14, EGLN2, EID2, EIF3F, EIF3G, EIF3K, EIF4EBP2, ELF1, ELK4, ELMOD3, EML4, EMP3, EPB41, EPC1, EPC2, EPG5, EPHA4, EPHX1, EPN1, ERP29, ESYT1, ETHE1, EVI2A, EVI2B, EVL, EXOC6B, EXOC7, EXOC8, EZH1, FAABTP, FAM111A, FAM168A, FAM186B, FAM229A, FAM76A, FANCF, FAR2, FBXO2, FBXO3, FBXO31, FBXO44, FBXO48, FBXO6, FCGBP, FCHO1, FCHSD2, FCSK, FGFR1OP2, FICD, FITM2, FLCN, FLI1, FLT3LG, FMNL1, FMO5, FOXO3, FOXO4, FOXP1, FRAT1, FUCA1, FYRD1, GABARAP, GADD45B, GALC, GALNS, GBA1, GBP1, GBP3, GBP4, GBP5, GBP6, GDPD5, GGA2, GIT2, GLG1, GMCL1, GMEB2, GMFG, GMIP, GNA13, GNAS, GNB5, GNG2, GNPTG, GOLGA7B, GOLGA8R, GPA33, GPR155, GPR18, GPS2, GRAP, GRAPL, GRIN2C, GRIP1, GSDMB, GYPC, H2AJ, H3-3A, HBP1, HCFC2, HCN2, HCST, HDAC4, HDHD2, HEATR5B, HECTD3, HECTD4, HELB, HERC1, HEXA, HEXD, HIP1R, HKDC1, HMBOX1, HPS1, HSD17B1, ICAM2, ICAM3, IDH2, IER2, IFIT5, IFITM1, IFNAR2, IFT38, IGFBP4, IGSF9B, IKBKE, IL10RA, IL10RB, IL12RB1, IL16, IL17RA, IL24, IL6R, ILK, INF2, ING4, INKA2, INO80D, INPP4A, INPP5D, INPP5K, IRAK4, IRF1, IRF2BP1, IRF3, IRF9, IRS2, ISG20, IST1, ITFG2, ITGA4, ITGA5, ITGA6, ITGAL, ITGAM, ITGB2, ITGB6, ITGB7, ITM2B, ITPKB, JAK1, JMJD7, KANSL1, KCNQ1, KCTD11, KCTD18, KDM2B, KDM4B, KDM8, KIAA0040, KIAA0513, KIDINS220, KIF19, KLF13, KLF2, KLF3, KLHDC4, KLHL22, KLRB1, KLRF1, KLRG1, KLRK1, KRABD2, KRCC1, L3HYPDH, LAIR1, LAMP1, LAPTM5, LASP1, LCK, LCMT1, LDB1, LDLRAP1, LEF1, LETMD1, LGALS3BP, LGALS9, LGALS9C, LHPP, LIG4, LILRB3, LIMD2, LIME1, LIMK2, LIMS2, LINGO3, LIPA, LIPT1, LIX1L, LLGL2, LMAN2L, LMF1, LMTK3, LNX2, LPAR6, LPGAT1, LPIN1, LPIN2, LRFN3, LRP5, LRRC27, LRRC37A, LRRC37A2, LRRC37B, LRRC45, LRRC7, LRRC8D, LSM14A, LTO1, LY9, LYL1, LYPD3, LZTS2, MACF1, MADD, MAL, MALT1, MAN1A2, MAN1C1, MAP1A, MAP1LC3B2, MAP2K5, MAP2K7, MAP3K10, MAP3K12, MAP4K1, MAP4K4, MAPK1, MAPK7, MARK2, MAST3, MATK, MAU2, MAX, MAZ, MBD6, MBP, MBTD1, MDM4, MED15, MED16, MEGF6, MEOX1, METTL23, METTL9, MFGE8, MFSD11, MGAT4A, MGAT5, MGME1, MIA3, MINK1, MLLT6, MLXIP, MMP25, MOAP1, MOB2, MOB3A, MON2, MORC3, MPP7, MPPE1, MPV17, MROH8, MSS51, MTHFR, MTIF3, MX2, MXD4, MYBL1, MYCBP2, MYH9, MYL12A, MYO18A, MYO1F, MYO5C, MYO9B, MYPOP, MYSM1, MZF1, N4BP2L1, N4BP2L2, NAA40, NAGK, NAGLU, NAP1L4, NAPB, NBPF12, NBPF15, NBPF3, NBR1, NCKAP1L, NCOA4, NCSTN, NDRG3, NDUFA12, NDUFA3, NECAB3, NECAP2, NEK9, NFATC2, NFRKB, NIBAN3, NIN, NIPAL3, NLRC3, NLRC5, NLRP1, NMI, NMT2, NOSIP, NPAT, NPC2, NPTX1, NR2C1, NSF, NUCB1, NUDT14, NUMA1, NUTM2D, OAS2, ODF2L, OGFR, OLFM2, OMA1, OPRL1, OR10G2, ORMDL3, OS9, OSBPL5, OSBPL7, OSBPL8, OSGEPL1, OXA1L, P2RX4, P2RX7, PACS1, PACS2, PADI4, PAFAH2, PAN2, PARP11, PARP16, PATL2, PATZ1, PBX2, PBXIP1, PCF11, PCIF1, PCMTD2, PCSK7, PDE3B, PDE4B, PDIK1L, PDZK1, PECR, PELI2, PEPD, PEX16, PFDN5, PGAP6, PGBD2, PGBD4, PGLS, PGPEP1, PHC2, PHF11, PHF12, PHKB, PHLDA3, PI4KA, PIEZO1, PIGM, PIGS, PIGV, PIK3IP1, PIK3R5, PIKFYVE, PINK1, PIP4K2A, PITPNC1, PITPNM2, PIWIL4, PKN1, PLA2G6, PLAAT4, PLCB2, PLCG1, PLCH2, PLCL1, PLEKHB1, PLEKHB2, PLEKHF1, PLEKHG3, PLEKHO1, PLIN5, PMEL, PNKD, PNPLA2, POGLUT3, POLD4, POLG2, POLI, POLL, POLR3C, POLR3GL, PPIAL4G, PPIL2, PPOX, PPP1R21, PPP1R37, PPP1R3E, PPP2R5A, PPP2R5C, PRAM1, PRDM9, PRKAB1, PRKACB, PRKAG1, PRKCH, PRKCQ, PRKD2, PRMT2, PRR12, PRR14L, PRSS36, PSAP, PSKH1, PSMB10, PSME1, PTEN, PTGER2, PTPN4, PTPRC, PTPRCAP, PTPRJ, PTPRO, PWWP2B, PXMP4, PXN, PYCARD, PYGO2, R3HDM2, R3HDM4, RAB11FIP4, RAB40C, RAB4A, RAB5B, RAB5C, RABAC1, RABEP2, RABGAP1L, RAD9A, RANBP10, RAP1GAP2, RASA3, RASGRP1, RASGRP2, RASSF3, RBL2, RBM43, RBMS1, RBP5, RCAN3, RCBTB2, RCOR3, RCSD1, RDH5, REC8, REM2, RESF1, RETSAT, RFX1, RGS10, RGS19, RHOF, RIN3, RIPK3, RMC1, RNASEL, RNF115, RNF149, RNF157, RNF166, RNPEPL1, RORA, RPL28, RPRD2, RPS27, RPS28, RPS6KA4, RPS6KA5, RREB1, RRM2, RSAD2, RSBN1, RTKN2, RTN4R, RUNX1, RXFP4, RXRB, S100A6, S1PR1, S1PR4, SAC3D1, SAMHD1, SBK1, SCAND1, SCNN1A, SEC31B, SELPLG, SERPINF1, SERPINF2, SETD1B, SFT2D2, SGSH, SH2D3A, SH3YL1, SHC1, SHFL, SHISAL2A, SIGIRR, SIK3, SIPA1, SIRT2, SIRT7, SKAP1, SKI, SLC12A6, SLC16A7, SLC25A24, SLC25A35, SLC25A42, SLC26A11, SLC27A1, SLC27A3, SLC2A4RG, SLC30A4, SLC35E2B, SLC35F6, SLC38A10, SLC39A13, SLC44A2, SLC46A3, SLC4A5, SLC5A5, SLC66A3, SLC67A1, SLC7A6OS, SLC8B1, SLCO3A1, SLFN12L, SLFN13, SLFN5, SMARCC2, SMCHD1, SMCR8, SMOC1, SMPD1, SMPD3, SNAI3, SNN, SNTA1, SNX17, SNX20, SORL1, SOS1, SP140L, SP2, SPATA25, SPATA2L, SPNS3, SPOCK2, SPSB2, SPSB3, SPTLC3, SSH2, SSH3, SSR2, ST3GAL5, ST8SIA1, STARD3, STARD5, STARD9, STAT2, STAT4, STIM1, STK16, STK4, STMN3, STRIP1, STX5, STXBP2, STYX, SUCO, SUDS3, SULT1A2, SULT2B1, SUN2, SVIL, SWT1, SYF2, SYNE2, SYNJ2BP, SYNRG, SYTL1, SYVN1, SZT2, TAF4, TAGLN, TAOK1, TAOK2, TBC1D10A, TBC1D10C, TBC1D2B, TBCD, TC2N, TCEA3, TCF25, TCFL5, TCHP, TCIRG1, TCP11L2, TDRD3, TEF, TEN1, TESPA1, TET1, TFIP11, THAP8, THEMIS2, THRA, TIGD1, TIRAP, TJP3, TLDC2, TLE5, TLK1, TM9SF1, TMBIM4, TMC4, TMC6, TMC8, TMEM102, TMEM116, TMEM123, TMEM131, TMEM219, TMEM229B, TMEM230, TMEM238, TMEM260, TMEM50B, TMEM63A, TMEM79, TMEM80, TMEM86B, TMEM9B, TMIGD2, TMOD2, TMUB2, TNKS2, TNRC6C, TOM1L2, TOP3B, TOP6BL, TP53I13, TPGS1, TPP1, TPRG1L, TPT1, TRABD2A, TRAF3IP3, TRAPPC1, TRAPPC10, TRAPPC12, TRAPPC6A, TRIB2, TRIM13, TRIM21, TRIM3, TRIM34, TRIM5, TRIM62, TRPV2, TSACC, TSC2, TSC22D1, TSGA10, TSHZ1, TSLIG3C, TSPAN14, TSPAN15, TSPAN18, TSPAN32, TSSK3, TSSK4, TTC13, TTC17, TTC31, TTC39C, TTC9, TTYH2, TXNIP, TYSND1, UBAC2, UBE2L6, UBL3, UBL7, UBXN1, UBXN11, UBXN6, UFC1, UGP2, ULK1, UNC13D, UNC80, UNC93B1, UPF3A, USF1, USF2, USP21, USP25, USP28, USP3, USP33, USP34, USPL1, UXS1, VAMP2, VAMP3, VAMP5, VCL, VEZF1, VMAC, VN1R2, VPS11, VPS13C, VPS18, VPS26B, VPS26C, VPS36, VPS37B, VPS39, VPS45, VPS4B, VPS51, VPS9D1, WBP1L, WDFY1, WDR37, WDR81, WDR88, WDTC1, WHAMM, WIPF1, WNT8B, XAF1, XBP1, XYLT1, YPEL1, YPEL3, YPEL5, ZAP70, ZBED5, ZBP1, ZBTB1, ZBTB14, ZBTB18, ZBTB25, ZBTB3, ZBTB37, ZBTB4, ZBTB40, ZBTB41, ZBTB44, ZC3H11D, ZC3H6, ZCCHC14, ZFAND2B, ZFAND4, ZFAND6, ZFP14, ZFP3, ZFP36L2, ZFP69, ZFP90, ZGPAT, ZIK1, ZMYM1, ZMYM6, ZMYND11, ZNF101, ZNF134, ZNF136, ZNF160, ZNF17, ZNF18, ZNF2, ZNF205, ZNF211, ZNF213, ZNF222, ZNF224, ZNF225, ZNF227, ZNF230, ZNF233, ZNF234, ZNF235, ZNF253, ZNF256, ZNF274, ZNF276, ZNF283, ZNF284, ZNF304, ZNF32, ZNF33A, ZNF347, ZNF350, ZNF354C, ZNF382, ZNF383, ZNF397, ZNF408, ZNF414, ZNF416, ZNF417, ZNF419, ZNF420, ZNF439, ZNF440, ZNF45, ZNF468, ZNF480, ZNF490, ZNF493, ZNF512, ZNF514, ZNF524, ZNF527, ZNF529, ZNF548, ZNF549, ZNF552, ZNF554, ZNF557, ZNF561, ZNF566, ZNF569, ZNF570, ZNF571, ZNF577, ZNF581, ZNF585A, ZNF585B, ZNF586, ZNF587, ZNF592, ZNF599, ZNF605, ZNF606, ZNF611, ZNF615, ZNF641, ZNF649, ZNF652, ZNF669, ZNF671, ZNF683, ZNF69, ZNF699, ZNF700, ZNF701, ZNF709, ZNF75A, ZNF763, ZNF764, ZNF773, ZNF776, ZNF780B, ZNF784, ZNF790, ZNF791, ZNF792, ZNF793, ZNF8, ZNF808, ZNF813, ZNF816, ZNF829, ZNF83, ZNF831, ZNF84, ZNF865, ZNF875, ZNF880, ZNFX1, ZSCAN22, ZSWIM7, ZYG11B, ZZEF1

Column: pnas.2104758118.sd02.xlsx-TG_HA-Symbol
Genes (1051): AARS1, ABCA3, ABCB10, ABHD17C, ABI2, ACADM, ACER3, ACOT7, ACSS2, ADD2, ADK, ADORA2A, ADPRS, ADRM1, AFG3L2, AFMID, AGFG1, AGPS, AGRN, AIFM2, AK2, AK4, ALDH18A1, ALDH1L2, ALDOA, ALG5, ALKBH1, ANAPC1, ANGPTL6, ANK3, ANKLE1, ANKRD52, ANO7, ANP32E, ANXA7, APLP2, APOC1, APP, ARCN1, ARG2, ARHGAP21, ARHGEF12, ARID5A, ARL1, ARL3, ARL5B, ARMC9, AS3MT, ASCC1, ASCL1, ASPHD2, ATF3, ATIC, ATN1, ATP12A, ATP2A2, ATP5MC1, ATP5MC3, ATP5MK, ATP5PF, ATP6V0A2, ATP8B4, ATP9A, AUNIP, B4GALNT3, B4GALT2, B4GALT6, BACC1, BAG3, BARX1, BATF, BATF3, BCAN, BCAS2, BCAT1, BCAT2, BCCIP, BCL3, BCL6B, BEGAIN, BEND5, BHLHE40, BICC1, BIRC3, BLTP3B, BMAL2, BMERB1, BMI1, BMS1, BOLA3, BST2, BTG3, BZW1, C11orf58, C12orf43, C17orf58, C1QBP, C1orf198, C2orf72, CA12, CABLES1, CACYBP, CALR, CAMK1D, CARM1, CBS, CCDC124, CCDC24, CCDC3, CCDC43, CCDC47, CCDC59, CCDC6, CCDC86, CCL20, CCL22, CCL3, CCL3L3, CCL4, CCL4L2, CCNA1, CCT2, CCT3, CCT4, CCT7, CCT8, CD151, CD1C, CD2, CD276, CD63, CD70, CD82, CD9, CDC123, CDC42BPA, CDC42BPB, CDC42EP1, CDC45, CDCA4, CDK2AP1, CDR2L, CDYL2, CENPV, CEP170, CEP170B, CEP76, CFLAR, CGREF1, CHAC1, CHAC2, CHD1L, CHEK1, CHN1, CHPF, CHRNA5, CHST1, CHST10, CIAO2B, CKLF, CLEC4F, CLIC4, CMC2, CNIH4, COA4, COA6, COL1A1, COL6A1, COL6A2, COL6A3, COL9A2, COLGALT2, COPRS, COPS2, CORO1C, COXFA4L3, CPM, CPXM1, CREG1, CREM, CRIM1, CRYZ, CSE1L, CSF1, CSNK1E, CSNK2A1, CTH, CTLA4, CTPS1, CTTN, CTTNBP2NL, CTXN1, CYB5B, CYFIP1, CYP19A1, CYP1B1, CYTIP, DAD1, DBI, DBNDD2, DCTPP1, DCUN1D5, DDI2, DDIT4, DDX1, DDX10, DDX18, DDX21, DDX47, DDX52, DENR, DHCR24, DHCR7, DHODH, DHRS11, DHRS7B, DHX32, DHX33, DIAPH3, DIS3, DIXDC1, DLAT, DLG5, DLL3, DMRT2, DNAAF19, DNAAF2, DNAJA2, DNAJA4, DNAJC12, DNAJC6, DOK4, DOK5, DPCD, DPM1, DPP3, DRC4, DTD1, DTYMK, DUSP10, DUSP14, DUSP2, DUSP29, DUSP5, DUSP8, DYNC2H1, DYNC2LI1, DYRK3, DZIP1, E2F6, EBI3, EBNA1BP2, ECD, EDARADD, EED, EEF1A2, EFTUD2, EGR2, EGR3, EHD3, EHD4, EID1, EIF2AK2, EIF2AK4, EIF2B3, EIF2S1, EIF2S2, EIF4ENIF1, EIF4G3, EIF5A, EIF5B, EIF6, ELAPOR1, ELAVL1, ELK1, ELP5, EMC1, EMC6, EMC8, EMP1, ENDOD1, ENOX1, ENTPD1, EPAS1, EPRS1, ERAL1, ERGIC2, ERLEC1, ERRFI1, ESF1, ETFA, ETS2, ETV4, ETV6, EVI5, EXD2, EXOC6, EXOSC8, F5, FADS1, FADS2, FAH, FAM174B, FAM78B, FAM89A, FARP2, FARSA, FARSB, FASLG, FASN, FASTKD2, FBXO22, FCER2, FDPS, FECH, FERMT2, FES, FEZ1, FGGY, FH, FHL3, FKBP10, FKBP3, FLT1, FMNL2, FOXA3, FOXK2, FRMD6, FSD1, FSTL3, FUOM, FURIN, FUT8, FZD7, G0S2, GABPB1, GAD1, GADD45A, GADD45GIP1, GALE, GALK1, GALNT14, GALNT18, GALNT2, GALR2, GART, GATM, GCA, GCAT, GDAP2, GEMIN2, GEMIN4, GET1, GJA3, GJB2, GJB6, GLIS2, GLUD1, GMFB, GNA15, GNB1, GNG12, GNG4, GNG5, GNL2, GNLY, GNPNAT1, GOSR1, GOT1, GOT2, GPAT2, GPATCH4, GPHN, GPN2, GPN3, GPR15LG, GPR180, GPR3, GPR35, GPT2, GRAMD1B, GRWD1, GSPT1, GSTM3, GSTO1, GTF2H3, GTF3C3, GTPBP4, GZMB, H1-0, H3-3B, HDAC7, HDC, HDIP1, HEATR1, HECW2, HELLS, HERPUD1, HIF1A, HIVEP3, HLF, HLX, HMBS, HMSD, HNF1B, HNRNPC, HNRNPH3, HPDL, HROB, HS6ST1, HSBP1, HSD17B12, HSD3B7, HSP90AA1, HSP90B1, HSPA14, HSPD1, HSPE1, HSPH1, HTRA2, IARS2, ICAM1, ICAM5, ICOS, IDI1, IFNG, IFT46, IGF2, IGLON5, IGSF3, IL12RB2, IL17D, IL1A, IL1RN, IL22, IL23R, IL2RA, IL2RB, IL4I1, ILF2, IMP4, INO80C, INPP1, INPP5F, IPO5, IRF4, IRF5, IRGQ, ISL2, ITGAX, ITPKA, ITPRIPL2, JUN, JUNB, KAZALD1, KCNC3, KCNG1, KCNK1, KCNN3, KCNN4, KCTD10, KCTD15, KCTD3, KDELR3, KIAA1217, KIF1A, KIF21A, KIF3B, KIF5B, KIF5C, KIRREL2, KPNB1, KRR1, KRT7, KRT86, LACTB, LAG3, LAIR2, LAMB3, LARP4, LDHA, LEPR, LIG3, LIMA1, LMAN1, LMNA, LONP1, LOXL3, LPCAT2, LRCH1, LRFN4, LRIG3, LRPPRC, LRRC59, LRRC8B, LSM4, LYST, MAFF, MAGOHB, MAP2K3, MAP3K8, MAPK8, MARVELD1, MATN4, MB, MBIP, MBOAT7, MCAM, MCM10, MCM6, MCMBP, MCOLN2, MCTP2, MCU, MDH1, ME3, MED8, MERTK, METAP2, METRN, METRNL, METTL1, METTL13, METTL2A, MFAP1, MFSD2A, MIF, MINPP1, MLEC, MLST8, MNAT1, MORN2, MPHOSPH6, MPZL1, MPZL3, MRC2, MRPL11, MRPL12, MRPL16, MRPL19, MRPL20, MRPL21, MRPL27, MRPL33, MRPL35, MRPL37, MRPL39, MRPL4, MRPL42, MRPL55, MRPS12, MRPS23, MRPS26, MRPS34, MRPS35, MRPS7, MRTO4, MSH2, MSH6, MT1A, MT2A, MTHFD1, MTHFD2, MTMR2, MTPAP, MTX2, MYH10, MYH6, MYL9, MYO1B, MYO1E, MYO3B, MYOF, MZT1, NAA20, NAB1, NAB2, NAE1, NAPSA, NAT14, NCKAP1, NDFIP2, NDRG4, NDUFAB1, NDUFS1, NDUFS5, NDUFV2, NEFH, NEO1, NFE2L1, NFE2L3, NFIL3, NFKB2, NFKBIA, NFKBID, NIPA2, NIPSNAP1, NLGN2, NME1, NOC3L, NOL10, NOL3, NOLC1, NOMO1, NOP58, NOTUM, NPM3, NPW, NR2F6, NR4A1, NR4A2, NRIP3, NRP1, NRSN2, NT5C3B, NUBPL, NUCLEOLIN, NUDC, NUDT21, NUDT4, NUDT8, NUFIP1, NUMBL, NUP107, NUP35, NUP37, NUP62, NXT1, OAT, ODC1, OGFOD1, OLA1, OSBPL6, OSCP1, OTUD7B, OXCT2, PA2G4, PAQR7, PARD3, PARK7, PCBD1, PCGF2, PCK2, PDCD1, PDCD2L, PDCD5, PDE4DIP, PDF, PDIA6, PDSS1, PDXP, PDZD8, PEA15, PELI1, PES1, PFDN2, PFDN4, PFKM, PGAM1, PGAM5, PGD, PGP, PHB1, PHGDH, PHLDA1, PHLDA2, PHLPP1, PHLPP2, PI4K2A, PIK3AP1, PIP5K1A, PKM, PLA2G4A, PLA2G4C, PLAGL1, PLAGL2, PLAUR, PLBD2, PLEKHA7, PLEKHH2, PLIN3, PLOD1, PLTP, PMAIP1, PMCH, PMM2, PNN, POFUT1, POGK, POLA2, POLR1A, POLR2D, POLR2F, POLR3K, POMP, POU2AF1, POU2F2, POU3F1, PPA1, PPARG, PPIF, PPP1R16B, PPP1R3C, PPTC7, PRDX1, PRMT1, PRMT3, PRODH, PROSER1, PRPSAP2, PRRX2, PRSS21, PRSS23, PSMA3, PSMA6, PSMB2, PSMB5, PSMC1, PSMC6, PSMD1, PSMD11, PSMD12, PSMD13, PSMD14, PSMD3, PSMD7, PSMG1, PSPC1, PSTPIP2, PTER, PTGER1, PTGFRN, PTGIS, PTGS2, PTMS, PTPMT1, PTPN11, PTPN14, PTPN7, PTPRN, PTRH2, PTS, PUS1, PVR, PWP2, PYCR1, PYGL, QSOX1, RAB13, RAB21, RAB27A, RAB38, RABEP1, RAD23A, RAD51C, RALB, RAN, RANBP1, RAP1A, RASGRP3, RBBP9, RBFOX2, RBM17, RBM19, RBM8A, RBPJL, RCN1, RCN3, RDH11, RDX, RELB, RFC3, RGCC, RGPD8, RGS16, RGS2, RGS6, RHOB, RHOC, RHPN2, RILPL2, RND1, RNF121, RNF19B, RPAP2, RPE, RPIA, RPP25, RPP30, RRAD, RRN3, RRP1, RRP15, RTCB, RTN2, RTTN, RUNX2, RUVBL2, RXRA, SAMD14, SARNP, SART3, SAV1, SBF2, SBNO1, SCCPDH, SCLY, SCN3A, SCO1, SCPEP1, SCYL1, SDC4, SDF4, SDHB, SEC11C, SEC14L1, SECTM1, SEH1L, SEMA4A, SEMA7A, SENP3, SERBP1, SERPINA1, SERPINB8, SERPINH1, SESN2, SESTD1, SETBP1, SF3A3, SGPP2, SH2D2A, SHC4, SHF, SHMT2, SINHCAF, SIPA1L2, SIRT1, SIX4, SIX5, SLC16A1, SLC19A1, SLC19A2, SLC1A5, SLC25A15, SLC25A19, SLC25A44, SLC27A2, SLC35E4, SLC35F2, SLC35F5, SLC39A1, SLC39A3, SLC39A6, SLC3A2, SLC41A1, SLC41A2, SLC43A3, SLC7A1, SLC7A5, SLC8A3, SLC9D1, SLIRP, SLX1B, SLX9, SMAP2, SMOX, SMYD5, SNAP25, SNAPC1, SNRPA1, SNRPB, SNRPB2, SNRPD1, SNRPD3, SNRPE, SNRPF, SNRPG, SNX33, SOCS6, SORD, SOX13, SOX4, SPAG4, SPAG6, SPATA2, SPECC1, SPHK1, SPINT1, SPIRE1, SPMAP2, SPR, SPRY2, SPRYD7, SRC, SRGN, SRSF7, SRSF9, SSRP1, STAM, STAMBP, STAP2, STARD13, STAT3, STAU1, STIP1, STK38L, STRAP, SUCLA2, SUPT4H1, SUV39H2, SV2A, SVIP, SYDE1, SYNGR2, SYNGR3, SYT11, TAF13, TAF1A, TARS3, TBC1D12, TBX21, TCTN3, TDG, TEAD4, TEX30, TFAM, TFAP4, TFB2M, TGFBR3L, TGIF1, TGM5, THBS1, THEM5, THOP1, TIE1, TIMCC, TIMM10, TIMM17A, TIMM21, TIMM23, TIMM50, TIPIN, TLCD3A, TLE6, TM2D3, TMBIM6, TMCC2, TMED1, TMED8, TMEM11, TMEM121, TMEM216, TMEM273, TMEM74B, TMEM92, TMPRSS3, TMPRSS6, TOE1, TOMM34, TOMM40, TOP1, TP53I3, TPI1, TRAF3, TRAF4, TRAP1, TRIM8, TRIP10, TRIT1, TRMT5, TRMT6, TRUB1, TSFM, TSG101, TSHZ2, TSLIG3A, TSPAN3, TSR1, TTC27, TTC4, TTI1, TTL, TTLL4, TWSG1, TXLNA, TXNDC17, UAP1, UBE2M, UBE2S, UBE2T, UBFD1, UCHL3, UCHL5, UCK2, UNC119B, UQCC4, UQCC6, USP10, USP12, USP14, USP22, USP37, USP43, UTP6, VDAC2, VDR, VEZT, VRK1, VSTM2L, VWA1, VWA5A, WARS1, WBP11, WBP4, WDR12, WDR3, WDR4, WDR43, WDR75, WDSUB1, WLS, XCL1, XCL2, XPO1, XRCC5, XYLT2, YARS2, YBX1, YBX3, YRDC, YWHAE, ZBTB32, ZC3H12C, ZDHHC1, ZEB1, ZEB2, ZFP69B, ZG16B, ZMIZ1, ZMPSTE24, ZNF215, ZNF280B, ZNF326, ZNF334, ZNF35, ZNF438, ZNF593, ZNF670, ZNF697, ZNF768, ZNRD2

Column: pnas.2104758118.sd03.xlsx-TF_CD19-Symbol
Genes (49): ATF6B, ATF7, CTCFL, CUX1, DBP, E2F3, ELF1, ELK4, FLI1, FOXO3, FOXO4, FOXP1, GMEB2, HBP1, HMBOX1, IRF1, IRF3, IRF9, KLF13, KLF3, LEF1, LYL1, MAX, MAZ, MEOX1, MLXIP, MXD4, MYBL1, MZF1, PATZ1, PBX2, PRDM9, RFX1, RORA, RREB1, RUNX1, RXRB, SP2, STAT2, STAT4, TCFL5, TEF, THRA, USF1, USF2, XBP1, ZBTB3, ZNF354C, ZSCAN22

Column: pnas.2104758118.sd03.xlsx-TF_HA-Symbol
Genes (56): ARID5A, ASCL1, ATF3, BARX1, BATF, BATF3, BCL6B, BHLHE40, BMAL2, CREM, DMRT2, E2F6, EGR2, EGR3, ELK1, EPAS1, ETS2, ETV4, ETV6, FOXA3, FOXK2, GLIS2, HIF1A, HLF, HLX, IRF4, IRF5, ISL2, JUN, JUNB, MAFF, NFE2L1, NFE2L3, NFIL3, NFKB2, NR2F6, NR4A1, NR4A2, PLAGL1, POU2F2, POU3F1, PPARG, PRRX2, RUNX2, RXRA, SIX4, SOX13, SOX4, STAT3, TBX21, TEAD4, TFAP4, TGIF1, VDR, ZEB1, ZNF35
